Gene lists read by software from the paper's tables and supplementary files (Rummagene). Names were converted to human gene symbols, whatever the organism studied; row order is not kept.

Genes (5): CLEC4G, ESM1, FTL, GAPDH, PLVAP
Column: v1.xml-Table_1-Gene

Paper: PMC13602743
